Gene lists read by software from the paper's tables and supplementary files (Rummagene). Names were converted to human gene symbols, whatever the organism studied; row order is not kept.

Genes (10): CD86, FDX1, GAPDH, HSPA1A, IL10, IL6, LIAS, MRC1, PECAM1, VEGFA
Column: mmc2.docx-0-Gene

Paper: PMC12628149
